Paper: PMC5049995
Gene lists read by software from the paper's tables and supplementary files (Rummagene). Names were converted to human gene symbols, whatever the organism studied; row order is not kept.

Column: mmc1.docx-0-Gene
Caption: Supplementary material
Genes (6): ACYP2, NAF1, RTEL1, STN1, TERT, ZNF208
